Paper: PMC4948581
Source: Rummagene, which extracts columns of genes from supplementary tables. Genes are given as human symbols even where the study used another organism, and not in the table's order.

Column: v1.xml-Table_II-Mutant_gene
Genes (20): AIFM1 COA3 COA5 COX10 COX15 COX20 COX6A1 COX6B1 COX7A2 COX7B FARS2 FASTKD2 MT-CO1 MT-CO2 MT-CO3 PET100 SCO1 SCO2 SURF1 TACO1
